Paper: PMC7844024
Source: Rummagene, which extracts columns of genes from supplementary tables. Genes are given as human symbols even where the study used another organism, and not in the table's order.

Column: 41598_2021_82195_MOESM3_ESM.xlsx-File_S3A-File_S3A_List_of_65-79_SE-modulated_DEGs_in_THP-1_cells_under_M1_polarizing_conditions_Padj_0_05_Fold_Change_1_5
Caption: conditions, and found remarkable similarities between the two species (Supplemental Fig. S4, Data File **S3**)  Supplementary Information 3
Genes (413): HLA-B, EGR2, CARS1, GTF2A1, ENO2, NXN, PPIF, PRDX5, NUFIP1, RDH10, IER5L, BBLN, CXCL11, BHLHE41, TNFAIP6, MID1IP1, HLA-DMA, DGKI, CALHM6, ZFAND2A, SYNJ2, OVCH1, SRC, BEAN1, NRIP3, PAPPA2, XKRX, IL1RN, PHF24, CXCL3, MYO10, RFXANK, BATF3, RNF41, SIK1, COX5B, PLCD3, CD274, ANGPTL4, CFH, EPRS1, SLC27A4, FOXF1, SNCB, GRPEL2, PCDHB6, GALNT9, ARC, MYEOV, IARS1, IL36B, CCN2, OCSTAMP, PEX5, PPP2R3A, GDF15, CCL5, IER3, UPP1, ZNF778, PANX2, PSME1, MDGA1, STC1, HLA-DPB1, CXCL5, TMCC3, TUBE1, ADGRG1, HLA-G, BCAT1, NR4A3, CTH, FAM241A, VEGFA, YIF1A, MATCAP1, IL15RA, CNOT12, BHLHE40, RNF24, SERPING1, ASNS, CSRNP2, GBP6, UBE2L6, NDRG1, TAP1, XBP1, BEX1, CD74, CCPG1, SLC12A8, GPAT3, ATE1, FNBP1L, RRAD, IRS2, SPRYD3, DCSTAMP, CCL3, TRIM9, CORO2B, HCAR3, ERRFI1, APOL4, SGK1, HLA-DRB5, MLPH, TNFRSF14, EREG, CACNA1G, SLC1A5, GSAP, MGLL, ABCA1, SUMF2, COXFA4L2, FAM177A1, GIMAP8, ISL2, GRIA4, MT1G, CCND1, SLC30A3, THBD, IRF1, SDSL, SSTR2, B9D2, EGR3, CEMIP, ULBP1, SLC24A3, ACP5, SLC28A3, MAP1LC3B2, C22orf42, ZNF445, CCL3L3, LFNG, SLC1A4, MEIS3, CBLB, AVL9, HK2, CHIT1, MMP10, HMGA1, SPRY4, SLC31A1, ISM1, MFSD2B, FZD3, CIART, CBS, VLDLR, PLAUR, ZNF568, PARP1, CEBPB, CASS4, B2M, HLA-E, DUSP14, TNFRSF21, IL24, CTTN, LY6E, ETV7, S100A11, PHF1, PHTF1, SLC7A5, CTSW, LENG1, SNX9, ST6GALNAC4, YARS1, EGR1, PPIL6, TMEM169, SLC16A6, CHPF, TGM2, SEMA7A, XIRP1, GFPT2, IL1R2, ADAMTS8, IRAK2, CDKL3, SBDS, MS4A14, THTPA, SHANK1, MMP3, CCL20, MRPS10, NECTIN3, ZNF443, PLXNB3, ZSCAN12, TM4SF19, SDC1, INHBA, H2AC19, LIF, RCAN3, ZNF622, ICAM1, TRIB1, ECE1, CKM, EFNA4, MMP8, H2AC18, PTPN12, FOSB, LCP2, TSC22D1, LGALS3BP, HSPA13, MTHFD2, CHAC1, CIITA, TGM3, CLCF1, NRSN1, GBP7, EXOSC4, ATP6V1G1, HLA-DQB1, GCC1, MLST8, CCL4L2, CD226, ST6GALNAC3, OLR1, HSD3B7, PYROXD1, ODAD4, SERPINE1, SLC31A2, MT2A, FCRLB, ETFRF1, DUSP1, HLA-DQA2, BAALC, STAT1, CYP27B1, GSTO1, HLA-DRA, NAMPT, MMP7, SLC38A3, PEX5L, ATP1B2, SLC3A2, PNMA1, ANKRD22, BAIAP3, CHST11, ITPRIP, STAC2, GOLT1B, TMEM52B, IFT43, PPBP, BATF2, MAP1B, MT1X, AIM2, KATNB1, CALCOCO2, SCD, PIM3, FUZ, HSPB7, SERTAD2, DGAT2, NANOS1, ITGB3, EFNB2, HPCAL1, SPHK1, DUSP2, PIM1, PCK2, HECW1, APOL6, PLK3, HINT3, KCNG1, RAB43, CLCN7, PYCR1, TLR2, EAF1, SCN4A, TGFB3, LINGO1, RAP1GAP, TPGS1, DDR1, INHBE, RTN4R, TMEM215, APBB2, DUSP5, HS3ST3B1, HOMER1, MAFF, BAIAP2, FBXO6, IL1A, CSF1, TSPAN17, HLA-DRB1, CTCFL, AGER, DMBX1, SHC4, AREG, TRIM69, MMP19, GRB10, SLC1A2, HLA-DQA1, HLA-DMB, PTPRB, RPS6KA5, CHD3, IL1B, F3, PLEKHF1, ZNF697, KLF5, CRABP2, TMEM150C, ELMOD1, GPT2, WDR90, WARS1, CCDC30, ATF4, CHPF2, H2AC20, STC2, SLAMF7, AARS1, ASS1, TNFRSF1B, ITK, MMP1, FGR, CD63, CCSER2, BCL2A1, TCEAL3, SH3BP5, PCNX1, HLA-F, SYP, SLC6A9, PGD, HAPLN3, TP53RK, PHGDH, RHBDD1, CDCP1, GOLGA8A, CBX1, CLIC4, ALDH1L2, GBP5, SYT7, CXCL8, NPFFR2, LMO4, NCF1, RCN1, GFOD1, SLC38A2, ICAM5, ADM2, IFI27, ABCA13, GBP2, SHB, AKIRIN2, PTPRE, NPR1, SPSB1, FBXO32, PSAT1, LONP1, SQOR, NXPH4, SESN2, IFI6, PARP15, HLA-DPA1, HLA-C, HCAR2, BIRC3, BNIP3L, P2RY12, PSMB9, GBP4, C1S, PHLDA1

Column: 41598_2021_82195_MOESM3_ESM.xlsx-File_S3B-File_S3B_List_of_65-79_PE-modulated_DEGs_in_THP-1_cells_under_M1_polarizing_conditions_Padj_0_05_Fold_Change_1_5
Caption: conditions, and found remarkable similarities between the two species (Supplemental Fig. S4, Data File **S3**)  Supplementary Information 3
Genes (198): PSMB9, APOL4, MATCAP1, HLA-DRA, PLA2G2D, LITAF, TTLL1, CD74, CALHM6, VAT1, ANKRD22, SMG9, STAT1, ETV7, APOL6, MYL5, WDR90, NCF1, LGALS3BP, TEX30, PCK2, SLC1A5, TAP1, BBS9, TNFRSF11A, CCPG1, KIAA0930, PGD, SLC3A2, MIF4GD, PDZD4, SACS, LRG1, LGALSL, CNTNAP1, UGT8, P2RX7, HLA-DPA1, BATF3, STC2, CXCL9, INPP1, GRIA4, LIPA, DBNDD1, SERPING1, CIITA, C1S, ADGRG6, GBP2, AGER, HLA-DQB2, PSME1, CBS, PDGFD, GPT2, CCL4, DNASE2, IGFBP5, HLA-DRB5, GGCX, CIBAR1, PALM, WARS1, HAPLN3, RGS4, SLC7A5, PDCD1LG2, GBE1, ATXN7L2, PLAAT4, HLA-DQA2, DUS3L, FAM174B, CTSS, TRIM69, C4B, HTR1B, RAB6B, PTP4A2, ARL10, HLA-C, RPS6KA2, NRBP2, ID3, DNAJC25, GBP5, EPHA1, SLC6A9, AARS1, ORM2, PTPRB, SAA1, ORM1, C4A, HLA-DRB1, HLA-DPB1, C3orf18, MAP3K20, BCAM, C1R, PELI3, ASS1, AIM2, CPD, DNAJC18, LTBP3, ATP6AP2, PIDD1, ADM2, SMARCD3, HACD1, RASSF7, PCDH7, EMID1, SCN4A, LIG1, HCN2, PSAT1, DRC12, ALDH6A1, SUMF2, YARS1, KLRC1, VSTM4, IFI27, ULBP1, TAP2, ALDH1L2, PHGDH, LEF1, HLA-DMB, SNRPN, CARS1, BEX1, OSBPL10, GPR35, ABCA1, C1QB, VLDLR, TTC7B, IL15RA, EPHB6, DIPK1B, CLSTN2, ADAMTS1, ARMC5, ATF4, PBX1, BBOX1, ANKS3, IL32, GSAP, CREBL2, SDSL, SYNE3, SECTM1, TMEM205, C2, HLA-DQA1, HLA-B, HLA-DQB1, SSTR2, SLC39A11, TMEM254, OGG1, GRIN3A, PPARA, HLA-DOA, HFE, MTHFD2, GZMA, DIRAS1, FILIP1L, BANK1, VNN1, TOX, HLA-A, ZNF568, ZCCHC24, CLK1, LAG3, RNF208, CFH, CLDN1, HLA-DMA, C14orf132, PTBP2, B2M, PLK2, CHAC1, CHLSN, TDRKH, SLPI, SLC12A5, SLC35F6, UBE2L6, GBP1

Column: 41598_2021_82195_MOESM3_ESM.xlsx-File_S3E-File_S3E_List_of_all_65-79_SE-upregulated_DEGs_under_M1_polarizing_conditions_that_are_shared_between_THP-1_and_RAW264_7_Padj_0_05_Fold_Change_1_5
Caption: conditions, and found remarkable similarities between the two species (Supplemental Fig. S4, Data File **S3**)  Supplementary Information 3
Genes (100): GBP6, NANOS1, RHBDD1, AVL9, BAIAP2, BATF3, MAFF, LIF, GBP7, ATF4, PLCD3, CD274, SLAMF7, SERTAD2, AREG, TMCC3, CXCL11, B2M, HK2, CALHM6, SERPINE1, HMGA1, GSAP, IL1B, LCP2, PLK3, PSME1, RTN4R, EGR2, NXN, GBP2, DUSP5, CSF1, LMO4, CHAC1, SPRY4, ASS1, IL15RA, SGK1, FBXO6, TNFRSF14, TAP1, GDF15, PHLDA1, ECE1, PLAUR, UPP1, SLC3A2, DCSTAMP, SLC1A4, TUBE1, PSMB9, HSD3B7, GFPT2, IRAK2, CTH, ZFAND2A, VEGFA, TGFB3, CIITA, BHLHE40, HCAR2, EAF1, TGM2, IL1RN, TRIM69, CSRNP2, OCSTAMP, CHPF, SRC, SLC31A2, CCL5, BATF2, GBP4, SDC1, MMP19, CLCN7, SQOR, HPCAL1, IRF1, SPSB1, PRDX5, CLCF1, PIM1, GBP5, ST6GALNAC4, CDCP1, NRIP3, CCL3, DUSP1, IL1A, EGR1, CD74, MTHFD2, ULBP1, SPHK1, STAT1, MAP1B, DUSP2, TNFAIP6
